Paper: PMC8833567
Source: Rummagene, which extracts columns of genes from supplementary tables. Genes are given as human symbols even where the study used another organism, and not in the table's order.

Column: cancers-14-00497.pdf-0-Unnamed_0; cancers-14-00497.nxml--Target_Antigen
Caption: being investigated in preclinical models, many of which anticipate moving into clinical trials soon (**Table 2**)  Experimental Targets in AML CARsCD7CD33CD38CD44v6CD70CD117CD123CD276 (B7-H3)CLL-1FLT3FRbGM-CSF (CD116)ILT3 (LILRB4)NKG2DSiglec-6TIM3
Genes (11): CD19, CD276, CD33, CD38, CD7, CD70, CLEC12A, FLT3, IL3RA, KLRK1, LILRB4

Column: cancers-14-00497.nxml--Target_Name
Genes (10): CD33, CD38, CD7, CD70, CLEC12A, FLT3, HAVCR2, IL3RA, KIT, KLRK1
